Paper: PMC6177195 (part 2 of 4)
Gene lists read by software from the paper's tables and supplementary files (Rummagene). Names were converted to human gene symbols, whatever the organism studied; row order is not kept.

Column: pone.0205180.s014.xlsx-Summary_in_IREP-IREP_KINASES
Genes (10): CAMKK2, ROCK1, CDK2, CIT, IGF1R, ERBB4, PRKAA2, PRKAA1, ALDOB, INSR

Column: pone.0205180.s013.xlsx-All_DAGS_from_GWAS_CATALOG-db_local_loci; pone.0205180.s013.xlsx-All_DAGS_from_GWAS_CATALOG-db_local_loci_1
Caption: (SNPs) identified in their genomic loci (diabetes-associated gene: DAG; p-value < 5 x 10−8; **S8 Table**)  Selected DAGs and validated seeds.(XLSX)  Click here for additional data file
Genes (233): FHIT, SLC16A11, SGCG, MTCH2, NAA25, BACH2, APOB, RSPO3, CETP, ERBB3, ALDH2, EHBP1, IL27, IGF2BP2, LMO7, CDKAL1, NT5DC2, ASB4, BDNF, VPS26A, SGSM2, TOMM40, SLC39A8, PEMT, HLA-DRA, TRIM66, HNF1B, GCKR, CCDC171, INS, CCNQ, GRB14, CLEC2D, G6PC2, MTNR1B, IFIH1, ZMIZ1, GRID1, MAEA, BLTP1, NLRC3, DOCK7, HORMAD2, LEPR, LIPC, HECTD4, PACS1, ATP2A1, ATP6V0A2, IKZF4, FOXA2, KAT8, MACROD1, CPEB4, RREB1, UBE2E2, IGF1R, LPL, ELAVL4, TAF11, CADM2, FIGN, HOXC4, SLC16A13, LMX1B, CRY2, AGBL4, SCARB2, RASA2, NDUFAF6, COBLL1, LAMA1, HOXC12, GNAT2, PGPEP1, ADCY3, LINGO2, AKAP19, IL2RA, HOXA11, MAP2K5, DPYSL5, FUBP1, FCRL3, MTIF3, GBE1, PRKN, TBX15, RBMS1, GAB3, TAP2, KCNK3, HHIP, MADD, ZFAND3, CENPW, HMGA2, RABEP1, FOXO3, STK33, PPARG, PRC1, CCDC92, RARB, KANK1, JAZF1, CD69, TNFAIP8, PROX1, KCNK16, CDH13, SNX10, APOA5, WARS2, GRK5, UBASH3A, SLC2A2, CD226, PHTF1, PCSK1, MRPL33, SKAP2, GIPR, FAM13A, GSDMB, PLTP, AP3S2, CLIP1, HSD17B12, RFX7, IGF1, GPSM1, TFAP2B, ABCG8, CMIP, SH2B3, BTNL2, AFG2A, HNF4A, RABEP2, ZNRF3, SMAD6, RASGRP1, TRIM31, HMG20A, LHX2, ADCY9, ADCY5, OASL, RPTOR, GLIS3, PDGFC, TCF7L2, DCST2, ZZZ3, CELSR2, DMXL2, FADS1, FTO, SH2B1, WFS1, BCL2, TAL1, GDF5, CTLA4, MSMO1, ZC3H4, NISCH, ILRUN, TYK2, ANK1, CLEC16A, NT5C2, ARAP1, RNLS, HIP1, SLC30A8, CTSH, FAF1, PBRM1, QPCTL, MPHOSPH9, ZFP36L1, KCNJ11, NAV1, BCL2L15, SEC16B, SRR, KCNMA1, OAS1, KCNQ1, NCAM2, PEPD, APOE, EFR3B, SIRPG, POU5F1, IGF2, EYA2, SBK1, KNG1, NOTCH2, HS6ST3, HOXB3, C1QTNF6, KLF13, DNM3, GCK, ITIH4, ETV5, PTPN22, SMG6, NMU, LDLR, ADIPOQ, ST6GAL1, SFXN2, TNNI3K, POC5, NUDT3, NRXN3, PRKD2, HLA-DQA1, PTPRD, THADA, BCL3, USP37, PRKCH, HMGCR, ARL15, APOC1, CFB, RMC1

Column: pone.0205180.s013.xlsx-All_DAGS_from_GWAS_CATALOG-REPORTED_GENE_S
Caption: (SNPs) identified in their genomic loci (diabetes-associated gene: DAG; p-value < 5 x 10−8; **S8 Table**)  Selected DAGs and validated seeds.(XLSX)  Click here for additional data file
Genes (204): NMU, SRR, PACS1, DOCK7, ITIH4, IL2RA, LAMA1, POMC, ZMIZ1, NCAM2, EYA2, ILRUN, LDLR, KCNK16, HS6ST3, GCK, HECTD4, NRXN3, UBASH3A, PCSK1, HMGCR, FAF1, CD226, KCNJ11, CENPW, IL2, ZFAND3, CLEC16A, USP37, RPL27A, ORMDL3, RSPO3, FIGN, PROX1, IGF1, MAEA, HOXA11, HMG20A, CETP, ANK1, IGF2BP2, ATP2A1, GPSM1, CCDC171, CD69, BCL2, RARB, BACH2, DMXL2, LPL, SLC2A2, ADIPOQ, GIPR, DPYSL5, ALDH2, CLIP1, FTO, CDKAL1, SMG6, KCNMA1, ADCY3, LINGO2, KCNQ1, NT5C2, MRPL33, SH2B3, HIP1, IL27, FADS1, LMX1B, CDH13, WFS1, PRC1, LMO7, CRY2, KLF9, MAP3K1, MTNR1B, PEMT, CMIP, ANGPTL3, PTPRD, TRIM66, RABEP1, INS, MPHOSPH9, HNF1B, PBRM1, APOA5, TYK2, MSMO1, CADM2, PRKN, G6PC2, CPEB4, NAV1, GDF5, CTSH, THADA, GRID1, VPS26A, HNF1A, KLF13, POC5, SNX10, TAL1, PEPD, FUBP1, PTPN22, DCST2, ELAVL4, MTCH2, RFX7, HHIP, RASA2, ARAP1, ZC3H4, NLRC3, AP3S2, LIPC, PRKCH, KANK1, APOC1, IGF1R, HOXC12, EHBP1, ADCY9, ARL15, C1QTNF6, TBX15, AGBL4, SH2B1, TAP2, RASGRP1, SLC39A8, GRK5, IFIH1, PPARG, MADD, ADCY5, ZZZ3, CCNQ, UBE2E2, KAT8, FAM13A, TCF7L2, JAZF1, SLC16A13, TRIM31, TP53INP1, CCDC92, GLIS3, FOXO3, NAA25, ASB4, HSD17B12, COBLL1, HOXB5, LEPR, TNNI3K, SFXN2, NT5DC2, ANKRD55, TFAP2B, ST6GAL1, SGSM2, BDNF, PLTP, RMC1, FPGT-TNNI3K, APOB, CTLA4, KNG1, GBE1, HNF4A, IKZF4, GCKR, SCARB2, OAS1, HLA-C, FCRL3, ERBB3, ETV5, BLTP3A, GNL3, APOE, FHIT, RPTOR, PDGFC, BCL2L15, MAP2K5, GNAT2, PGPEP1, RREB1, KCNK3, QPCTL, BTNL2, RNLS, SLC30A8, SMAD6, HMGA2, FOXA2, SBK1, TOMM40

Column: pone.0205180.s013.xlsx-All_DAGS_from_GWAS_CATALOG-MAPPED_GENE
Caption: (SNPs) identified in their genomic loci (diabetes-associated gene: DAG; p-value < 5 x 10−8; **S8 Table**)  Selected DAGs and validated seeds.(XLSX)  Click here for additional data file
Genes (185): NAA25, PRKN, FOXO3, PRKCH, SLC39A8, ARL15, HMG20A, LDLR, BCL2, NT5C2, KCNJ11, THADA, JAZF1, HHIP, IGF1R, GSDMB, KAT8, ST6GAL1, SGCG, FIGN, GRK5, ARAP1, C1QTNF6, CLIP1, HIP1, SNX10, LINGO2, SBK1, BDNF, RFX7, RSPO3, ILRUN, BLTP1, HMGCR, G6PC2, ZZZ3, IKZF4, VPS26A, IL2RA, NOTCH2, KANK1, GPSM1, MAEA, LEPR, PEMT, KLF13, FADS1, DOCK7, SGSM2, GIPR, NMU, ITIH4, LPL, RABEP1, IFIH1, HNF4A, HECTD4, ADCY5, PBRM1, TAL1, CDKAL1, DNAJB4, QPCTL, CPEB4, CLEC16A, PRKD2, GCKR, CCNQ, LMX1B, ADIPOQ, ADCY3, UBE2E2, APOA5, TYK2, GNAT2, ANK1, SCARB2, PDGFC, EHBP1, ADCY9, SLC2A2, CD226, GLIS3, SH2B3, ALDH2, CETP, SMG6, RASGRP1, LMO7, RREB1, HOXA11, RPTOR, BACH2, HLA-DRA, TCF7L2, SLC16A11, ERBB3, PACS1, APOB, ABCG8, HS6ST3, RABEP2, CCDC171, LAMA1, RBMS1, EFR3B, NCAM2, CDH13, NISCH, MTCH2, GBE1, CLEC2D, TOMM40, TAP2, SEC16B, MSMO1, ASB4, MPHOSPH9, DCST2, CTSH, MTNR1B, CADM2, IGF2BP2, SMAD6, KCNQ1, POC5, TBX15, ETV5, SFXN2, STK33, SLC16A13, SRR, KCNK3, PPARG, MAP2K5, KCNMA1, WFS1, CMIP, NRXN3, EYA2, APOE, GNL3, DMXL2, PTPRD, OAS1, AFG2A, ZMIZ1, ELAVL4, USP37, DPYSL5, TNFAIP8, WARS2, TFAP2B, CD69, MADD, FHIT, GDF5, OASL, TRIM66, LHX2, AKAP19, PGPEP1, UBASH3A, ZC3H4, NT5DC2, ZNRF3, HNF1B, GAB3, POU5F1, HSD17B12, CFB, PLTP, COBLL1, FAM13A, SIRPG, SH2B1, GRID1, CRY2, RASA2, FTO, FAF1, MRPL33, CENPW, CCDC92, PEPD

Column: pone.0205180.s013.xlsx-All_DAGs_from_GWAS_CENTRAL-db_local_loci; pone.0205180.s013.xlsx-All_DAGs_from_GWAS_CENTRAL-db_local_loci_1
Caption: (SNPs) identified in their genomic loci (diabetes-associated gene: DAG; p-value < 5 x 10−8; **S8 Table**)  Selected DAGs and validated seeds.(XLSX)  Click here for additional data file
Genes (161): VWA7, NPAS3, RNF39, HLA-DOB, GTF2H4, PHTF1, BTNL2, ZNF165, PCDH15, HLA-DRA, POLR1H, HIPK1, MSH5, RSBN1, VARS1, AGPAT1, VEPH1, PGM1, SLC44A5, PNLIPRP3, CDKAL1, CCDC68, FTO, DAB1, SBF2, ZKSCAN4, EHMT2, MUCL3, APOB, BRD2, GALNT2, BTN3A3, FLOT1, TRIM40, RNF5, GPSM3, BTN2A1, MOG, LIPC, TNF, PRSS16, ZKSCAN8, HSPA1B, HSPA1L, POU6F2, DDR1, CFB, OR5V1, E2F3, LYRM4, SYNGAP1, SLC17A3, PSORS1C1, HLA-DQB2, TRIM10, SLC44A4, PPT2, BAG6, HLA-DPB1, AP4B1, TAP2, ABCA1, AACS, C6orf15, LRIG1, APOM, PSMB8, VARS2, MICA, COL11A2, POU5F1, TUBB, CLIC5, POLR2M, H3C12, BTN3A2, HLA-C, LTA, ZBTB12, TENM2, GPANK1, SCAND3, HLA-DQA1, NRG3, CETP, PCSK9, WHR1, ESR1, WDR46, TNXB, ABCF1, SLC17A1, MPIG6B, PRRC2A, H3C11, ITPR1, NELFE, MAGI3, HYDIN, HLA-B, RAB5B, H4C13, PRDM10, TCF19, NECTIN2, LY6G5B, HLA-DOA, HLA-F, PTPRO, KIAA1671, COL27A1, TRIM31, C2, TCF7L2, TAP1, H3C2, CLEC16A, MAPK10, CARMIL1, LY6G6D, CCDC12, SCN10A, TBL2, SPRED1, RNF220, GCKR, MICB, OR51B5, HACD2, PXDNL, ABHD16A, TH, GRIA4, PTPN22, TSBP1, LPL, SPOCK1, ZPR1, AGER, C6orf47, SGF29, MLXIPL, GABBR1, HLA-DMA, NOTCH4, HMGCR, ACSL1, CEP128, SKIC2, CACNG1, PSRC1, MUC21, DOCK7, HLA-DQA2, PPP1R18, TRIM26, ZFP57, MIPOL1, LY6G6C, FGF14, DDX39B

Column: pone.0205180.s013.xlsx-All_DAGs_from_GWAS_CENTRAL-Gene_s
Caption: (SNPs) identified in their genomic loci (diabetes-associated gene: DAG; p-value < 5 x 10−8; **S8 Table**)  Selected DAGs and validated seeds.(XLSX)  Click here for additional data file
Genes (13): CLEC16A, ABCA1, APOA5, LIPC, PCSK9, HMGCR, MLXIPL, INS, FTO, GALNT2, ANGPTL3, APOB, TCF7L2

Column: pone.0205180.s013.xlsx-All_DAGs_from_GWAS_CENTRAL-InRefGene
Caption: (SNPs) identified in their genomic loci (diabetes-associated gene: DAG; p-value < 5 x 10−8; **S8 Table**)  Selected DAGs and validated seeds.(XLSX)  Click here for additional data file
Genes (131): RNF220, CACNG1, GALNT2, GPSM3, PRDM10, PCSK9, ABHD16A, HLA-DOA, PHTF1, DAB1, ACSL1, SLC17A4, HSPA1L, CFB, TCF7L2, TRIM40, SPRED1, C6orf47, HLA-DQA1, WDR46, EHMT2, PRRC2A, BRD2, MUC21, GPANK1, GCKR, LY6G5B, PPT2, SBF2, H3C4, ZNF165, NRG3, AP4B1, TAP1, VARS2, CLEC16A, CCDC68, RNF5, BTN2A1, TAP2, DOCK7, ABCA1, GRIA4, PTPRO, TRIM26, COL27A1, NECTIN2, CEP128, PNLIPRP3, RAB5B, RSBN1, CETP, LRIG1, BTN3A2, AACS, WHR1, ESR1, HYDIN, GTF2H4, TH, NPAS3, LYRM4, HLA-DMA, FLOT1, ZKSCAN8, NOTCH4, BAG6, CDKAL1, TUBB, MICB, SLC44A4, PPP1R18, LIPC, POU6F2, HLA-DQA2, MLXIPL, SPOCK1, SGF29, HACD2, NELFE, APOB, PSORS1C1, PSMB8, PCDH15, ITPR1, POU5F1, SLC17A3, AGPAT1, DDR1, SCN10A, COL11A2, OR11A1, LPL, PGM1, HMGCR, CARMIL1, HLA-B, TSBP1, GABBR1, CCDC12, CLIC5, FGF14, OR12D2, TRIM10, E2F3, SYNGAP1, TRIM31, MIPOL1, HLA-DRA, MAPK10, RNF39, TNXB, FTO, MSH5, PXDNL, TCF19, BTN3A1, VEPH1, VWA7, ZKSCAN4, BTN3A3, MUCL3, AGER, ABCF1, HLA-DOB, ZPR1, MAGI3, POLR1H, SKIC2, SLC44A5, BTNL2

Column: pone.0205180.s013.xlsx-All_DAGs_from_GWAS_CENTRAL-ClosestRefGene
Caption: (SNPs) identified in their genomic loci (diabetes-associated gene: DAG; p-value < 5 x 10−8; **S8 Table**)  Selected DAGs and validated seeds.(XLSX)  Click here for additional data file
Genes (159): LY6G6D, EHMT2, NECTIN2, AACS, CDSN, SCN10A, C6orf47, PRDM10, HLA-DOB, HYDIN, H2AC7, H2BC1, PCSK9, PCDH15, GPSM3, PSRC1, COL27A1, HMGCR, ZPR1, OR52D1, NPAS3, CLEC16A, AP4B1, CLIC5, APOM, SGF29, TRIM26, MUCL3, LPL, GABBR1, TUBB, HLA-DRA, HLA-F, APOB, ANGPTL3, CETP, HLA-B, SLC17A4, SLC44A5, RNF5, POU6F2, RSBN1, PSORS1C2, HLA-DQA1, BTN3A1, ZKSCAN8, FGF14, C6orf15, SKIC2, C2, TAP2, PSORS1C1, TAP1, CEP128, PGM1, PHTF1, LRIG1, HLA-DMA, POLR1H, AGER, MLXIPL, NFKBIL1, HLA-DPB1, BTN3A2, LSM2, PPP1R18, H2AC17, PTX3, DDR1, GTF2H4, OR11A1, LHFPL7, PXDNL, ZNF165, CFB, HLA-C, DXO, H3C2, ZKSCAN4, POU5F1, MIPOL1, TCF7L2, PNLIPRP3, SBF2, ESR1, BTN2A1, TCF19, OR12D2, MAGI3, LYRM4, SLC17A3, SYNGAP1, SPRED1, PRRC2A, OR10C1, PTPN22, BAG6, NOTCH4, SLC44A4, MICB, ACSL1, MAPK10, TSBP1, ITPR1, BTN3A3, WDR46, CDKAL1, ABCA1, HACD2, HIPK1, RNF220, GPANK1, RAB5B, HLA-DOA, COL11A2, GCKR, CACNG1, CCDC12, MOG, TENM2, VARS2, VWA7, GRIA4, CCDC68, H4C13, CARMIL1, AGPAT1, GALNT2, BTNL2, FTO, FLOT1, BRD2, HLA-DPA1, HSPA1L, ABHD16A, PSMB8, TNXB, TRIM31, LIPC, MSH5, HLA-DQA2, H3C11, NRG3, PPP1R11, ZBTB12, TH, TRIM10, E2F3, LTA, SCAND3, TRIM40, LY6G5B, PPT2, PRSS16, PTPRO, MUC21, TBL2, ABCF1, SPOCK1

Column: pone.0205180.s013.xlsx-All_DAGs_from_GWAS_CENTRAL-2ndClosestRefGene
Caption: (SNPs) identified in their genomic loci (diabetes-associated gene: DAG; p-value < 5 x 10−8; **S8 Table**)  Selected DAGs and validated seeds.(XLSX)  Click here for additional data file
Genes (155): SLC25A21, HLA-DQB1, SULT1A2, CELSR2, APOA5, FARS2, RAB27B, H4C13, NFRKB, NKAPL, VEPH1, OR12D3, SOCS1, PPP1R11, E2F3, SFTA2, TUBB, CENPU, RXRB, GABBR1, H2AC1, KLHL3, UBQLN3, OR2H2, HERPUD1, MBL2, BTN3A3, PHTF1, ATP6V1G2, HSPA1A, PSMB8, TOMM40, MUCL3, RNF5, CDKAL1, VARS2, TRIM15, SCGN, GPX5, BRI3BP, WWC1, GHITM, CUTA, PCMTD1, HLA-DMB, PNLIP, SCN5A, MSANTD4, CDSN, LY6G5C, SUOX, BTN2A2, SGSM1, VPS41, RPGRIP1L, DOCK7, PRRC2A, NOTCH4, SLC25A26, GTF2H4, ZSCAN16, BAG6, BRD2, USP24, MAGI3, HLA-DOB, MOG, LDAH, HLA-DPB1, TMEM53, SLC17A1, KIF12, ADM, NLRC5, BTN2A1, AGER, PSMB9, VTI1A, RNF39, PFDN6, BTNL2, EGFL8, TAP1, OR2H1, TSLIG3B, H3C12, PSORS1C1, TRIM10, INS-IGF2, DXO, TSHR, VARS1, PTPN22, CLIC1, CACNG4, PTH1R, TCF19, BHLHE40, TBL2, SLC44A4, TAP2, ZBTB12, BCL7B, HLA-F, TRIM40, FLOT1, LSM2, LTA, NELFE, CERT1, MPIG6B, EPS8, H3C11, WHR1, PRRT1, HLA-DMA, FNDC4, CSNK2B, ADAM10, DCLRE1B, APOM, HLA-C, NIPSNAP3B, DEXI, DAB1, ACADM, MCCD1, GPSM3, HLA-DRA, SYNE1, HLA-DPA1, H2AC4, NRM, EHMT2, BUD13, AKAP6, VAC14, TSBP1, BCL2L15, LY6G6F, TNF, ENPP4, PSORS1C2, ADCY5, INTS10, H3C4, ATF6B, ARHGAP24, ITGBL1, OR10C1, SAPCD1, POU5F1, PRR3, PGBD5, HLA-B

Column: pone.0205180.s013.xlsx-All_DAGS_from_DIAGRAM-Genes_Ids
Caption: (SNPs) identified in their genomic loci (diabetes-associated gene: DAG; p-value < 5 x 10−8; **S8 Table**)  Selected DAGs and validated seeds.(XLSX)  Click here for additional data file
Genes (42): ARAP1, R3HDML, FCHSD2, DGKB, TLE1, STARD10, CDKAL1, ADCY5, IDE, ANK1, HMG20A, IGF2BP2, CDKN2B, KCNQ1, GATAD2A, VTI1A, PPP2R2C, VPS33B, PROX1, THADA, WFS1, JAZF1, PPARG, KCNJ11, KIF11, SUGP1, ZMIZ1, ABCC8, ADAMTS9, FTO, UBE2E2, HNF1B, SYN2, NDUFAF6, TCF7L2, KLHL42, PEAK1, MAU2, MTNR1B, HAPLN4, ST6GAL1, HNF4A

Column: pone.0205180.s013.xlsx-All_DAGs_DBSNPS_Updates-local; pone.0205180.s013.xlsx-All_DAGs_DBSNPS_Updates-local_1
Caption: (SNPs) identified in their genomic loci (diabetes-associated gene: DAG; p-value < 5 x 10−8; **S8 Table**)  Selected DAGs and validated seeds.(XLSX)  Click here for additional data file
Genes (723): SULF1, SPAG16, GLIS3, SLC17A1, IDE, ST6GALNAC5, PGPEP1, RBKS, OR12D2, DOCK1, FAT3, LY6G6C, PALM2AKAP2, SWI5, IGFBP7, SGSM2, RYR3, EHMT2, BMAL1, GPSM1, RNF220, DOCK7, BTN3A3, CAMTA1, TMEM116, VARS1, TH, RBFOX1, PRC1, TSBP1, SLC2A2, CALCR, LDLR, CCK, ABCG8, CCDC68, SGF29, CXCL13, ALDH2, OR11A1, XKR6, RNH1, LMO7, NINJ1, MAPKAPK5, SYNGAP1, MADD, FIGN, PPP1CB, USP37, CENPW, SUOX, LRP1B, AXIN1, CDKAL1, EIF2AK4, POLR2M, ZNF423, ALK, KCTD10, DDX42, SLC16A13, FOXP1, GABBR1, TP53INP1, MRPL33, KANK1, GNB1, AGER, AP3S2, WWOX, THADA, LY6G5B, SPECC1, COLEC10, GPSM3, KLHL32, BLTP3A, PBX3, GCKR, ZBTB35, BTN3A1, MCCD1, BCL2, KDM4C, CPNE4, HOXA11, E2F3, H4C13, CELSR2, MAPK10, ZC3H4, RSPO3, AHI1, ITPR3, ATP2A1, CAPSL, ADCY3, RSBN1, HYDIN, CEP128, SPC24, BACE2, SEC16B, GPANK1, NCAN, FBXL17, TENM2, CDSN, NDUFAF6, FARS2, HOXC12, RNLS, DCLRE1B, DMXL2, COL27A1, ACSL1, PNLIPRP3, IKZF4, TRAFD1, EHBP1, PRKCH, DXO, FCRL3, PRKAR1A, TBX15, TRIM31, INTS8, NCAM2, PTPN11, GRB10, SYK, USP1, ZZZ3, B4GALT4, DCST2, PPARG, HIVEP2, TTC28, NCAM1, ACAD10, NCK1, GABRB3, APOB, PCDH15, HHIP, TSPAN5, VPS26A, PROX1, GDF5, SCN10A, KIRREL3, SLC9B1, MTOR, MICA, TNRC6B, MIPOL1, NLRC3, SH2B3, CHUK, AUTS2, HSPA1B, TCTN1, RHOU, WFS1, RARB, HSD17B12, ZKSCAN3, HERPUD1, ENAH, GRIA4, CLEC16A, NUDT3, UBASH3A, QPCTL, EIF3H, PEPD, H3C11, C12orf42, CTSH, MSMO1, IGF2BP2, CTLA4, ADAD1, ADARB1, SBF2, USP12, CPEB4, MYO3B, RGS7, PPP1R18, G6PC2, SOX5, KIF11, PTPN2, SYN2, TRIM66, PRKCQ, SBK1, SLC30A8, IL7R, OASL, HAPLN1, FOXA2, GLRA3, SPRED1, MYL2, ROBO2, GIPR, MTIF3, PTPRD, RASSF8, COPZ2, PSMB8, LTA, KCNMA1, PTPRO, LRIG1, SPOCK1, CLVS1, HOXC5, SLC9B2, SIK3, ZKSCAN8, H3C12, DNER, RBMS1, NECTIN2, NAV1, KCNK17, ZNF664, UBE3C, RXRB, HIP1, WHR1, ILRUN, PRUNE2, KAT8, KDM2B, PDE4B, MSH5, SLC12A3, ARL15, HNF1A, SUGP1, IGF2, PDZRN4, SLC44A3, MAEA, HLA-DOB, KCNQ1, PCDH9, BACH2, TYK2, SEMA6D, WNK1, H3C2, KCNK3, TRIM40, ITIH1, BDNF, SLC44A4, DGKB, RBFOX3, LAMA1, FAH, BTN3A2, FHIT, ZFAND3, BUD13, HLA-DOA, LHX2, MPIG6B, ALPK1, FTO, PDE1C, PARD3B, AKR1E2, DHX16, CCNQ, KCNK16, NT5DC2, CSNK2B, EFR3B, GTF2H4, HTT, DDX39B, RASGRP1, MAGI3, SKIC2, HECTD4, TAP1, ZNF239, CECR2, OPCML, COL16A1, ABT1, DNAJB4, GALNT9, C6orf47, CEP120, MPHOSPH9, LY6G5C, NPAS3, PRRT1, USP7, KCNJ6, RABEP2, CRHR2, LST1, HLA-DPA1, NRG3, PTCHD3, ZSCAN31, SLC22A15, IFNAR1, CPA6, ELAVL4, CACNG1, TMEM175, HIGD1C, SLC11A2, APOM, RNFT1, CDH12, CCR2, BTN2A1, FKBP15, RNF5, PPP2R2B, CREB5, IL27, PKNOX2, HOXB3, FGF2, COL11A2, DPYSL5, NELFE, CCDC33, AKAP19, NOTCH2, FLRT1, CD226, RYR2, CNTNAP5, YWHAZ, C2, FOXN3, TNP2, HLA-DQA1, SUFU, CARMIL1, FGF14, WARS2, ZBTB16, HMG20A, PLEKHG5, GCK, FLT3, CTNNBL1, BABAM2, TSPAN8, AK5, HLA-C, SLC8A1, ZMIZ1, MLXIPL, DNAH2, PBRM1, NKAPL, HNF4A, TBCE, ADCY9, TAL1, PRKD2, MACROD2, FADS1, IL2, PRKN, H2AC7, CCDC12, IL2RB, AKAP6, EYA2, CCDC171, ZMAT4, FAM13A, ABHD16A, ZBTB7B, HMGA2, NRXN3, LRMDA, HACD2, IL25, MICB, BTNL2, ACAP2, SLC7A11, SGCG, CPS1, HIVEP1, MAGI2, SLC44A5, WDR46, ANXA11, VWA3B, FLOT1, PDE3B, HLA-DPB1, GATAD2A, FMNL2, KNG1, HLA-F, NPC1, TCF19, APOE, STK33, AVEN, KLF13, TFAP2B, MRAS, PDGFRL, LPL, AGBL4, MUCL3, HMGN4, GSDMB, HLA-DRA, ZKSCAN4, ADIPOQ, RREB1, BRD2, PHTF1, TCF7L2, VARS2, BPI, GRK5, AIF1, BAG6, NFIX, ERBB3, NOTCH4, PAX7, NPBWR2, VWA7, VTI1A, DLG4, ITPR1, ANKRD27, LINGO2, JAZF1, VPS13C, PRMT7, TCF4, CNTNAP2, SLC17A3, RGS6, SDCCAG8, TGFBR3, GNAT2, POC5, SGCZ, PATJ, CRY2, TNXB, PRRC2A, MAP2K5, SORCS2, CADM2, MYH11, ATAT1, CLIP1, GRID1, KCNJ11, SCARB2, H3C4, ZNF536, ENPP2, RCAN2, KCNG3, GALNT16, ZSCAN12, PLTP, PCSK9, ETV5, SCNN1A, IFNL2, CCDC77, LMX1B, HS6ST3, TCF20, HECW1, PPP1R11, ESR1, NRG1, KCTD16, ASB4, TRIM27, PEMT, GBE1, IGF1R, NUP155, PTPN14, COL4A4, APOA5, CTBP2, DPEP2, INKA2, ADCY5, FOXO3, NEBL, RPTOR, ATP6V0A2, KIAA1671, HORMAD2, OR5V1, RAB5B, ZNF165, DAB1, ZSCAN26, CUX2, NISCH, RABEP1, ITIH4, RNF6, PDXDC1, SKAP2, BLTP1, TSPAN18, GGNBP2, SMAD6, HLA-DQA2, IFIH1, HMGCR, BRAP, PGM1, IL2RA, PHACTR3, COBLL1, PIEZO2, BTG1, CETP, SNX7, MDC1, BAZ1B, PCNX2, AACS, ZNF274, DYM, STAG1, SCAND3, SFXN2, BCL3, LYRM4, SNX10, TRIM10, PACS1, HLA-B, ST6GAL1, MAST2, RASA2, CD69, FAF1, NT5C2, SLC10A6, FUBP1, INO80E, BTBD7, HLA-DMA, AFF1, SSBP3, GABRA4, MAF, OR12D3, MOG, PPT2, UBE2R2, PRSS16, RNF39, GALNT2, LSM2, ZNF311, DCAKD, ERMP1, BRINP3, PTPN22, H2BC17, GAB3, REEP3, TBL2, AASS, TNFAIP8, SLC17A4, HOXC4, ZNF101, POLR1H, MARCHF6, ABCF1, AP4B1, OR2B3, NAA25, NLRC5, CFB, PSD2, HDAC9, CSMD1, CACNG2, LPAR3, SAMD12, FSTL4, DDC, TMEM163, INS, KLC1, ZBTB12, ZFP57, HIPK1, CDH13, TNF, HOXB5, ABCA1, ZFP36L1, STK32C, TAF11, OVCH2, ATXN2, POU5F1, GRIK1, LRP8, DIP2C, PXDNL, SIRPG, PDS5B, MCF2L2, SH2B1, CMIP, NMU, PCSK1, APOC1, CCDC92, ZNF615, OAS1, HLA-DQB2, SGCD, VEPH1, MSRA, ROPN1L, RMC1, ARAP1, L3MBTL3, AGPAT1, LY6G6D, ZNRF3, HMGXB4, DHH, CCDC88A, LEPR, BCL7B, PRDM10, PSRC1, MTCH2, SLC39A8, GRIN3A, TUBB, PSORS1C1, UBE2E2, HSPA1L, DDR1, CLIC5, TRIM26, MDFIC, SMG6, MCM6, TNNI3K, SLC16A11, DNM3, OR51B5, ANKRD44, IGF1, PDGFC, LHFPL3, CLEC2D, GNL3, COL1A2, AFG2A, C6orf15, SKAP1, POU6F2, SRR, POM121L2, TAP2, THOC5, HPSE2, MTNR1B, RBMS2, NAT2, CLEC2B, LIPC, ANK1, MACROD1, RFX7, SAMD4A, TMEFF2, SOX6, TRAF3, MUC21, ASZ1, FRMD4B, VPS33B, EIF4A2, RGS5, PCBD2, ABLIM3, ZPR1, ABCB11, HNF1B, MED27, BCL2L15, RAB3GAP1, TOMM40, ZFAND6, C1QTNF6, CTNNA2

Column: pone.0205180.s013.xlsx-HUGO-All_DAGs_coding_genes-symbol
Caption: (SNPs) identified in their genomic loci (diabetes-associated gene: DAG; p-value < 5 x 10−8; **S8 Table**)  Selected DAGs and validated seeds.(XLSX)  Click here for additional data file
Genes (449): CETP, PPARGC1B, SIM1, PLTP, TLE1, KIAA1671, ZFAND3, LPL, PTPRD, C1QTNF6, ZFP57, CDH13, SPRED1, ADIPOQ, APOB, ABCF1, LEPR, PEPD, HLA-B, APOM, PRKCH, ZMIZ1, HSD17B12, DNM3, SCARB1, SLC17A1, FOXA2, LY6G6D, CRY2, TH, NOTCH4, AGPAT1, PNLIPRP3, HMG20A, TYK2, RABEP2, POLR1H, LTA, IGF1R, ZC3H4, KLHL42, EYA2, PSORS1C1, ZKSCAN4, DOCK7, SGCG, LDLR, PRRC2A, HOXA11, TBX15, PPT2, HHIP, PGM1, HGF, SCARB2, CDKN2B, HECTD4, NRXN3, AGBL4, CPEB4, MSH5, TNF, AP4B1, BACH2, SYN2, LEP, HMGA2, HOXB3, THADA, LAMA1, ENPP1, BLTP1, NT5C2, TOMM40, ABCC8, MC4R, TRIM26, SMAD6, GRIA4, TUBB, POU6F2, DDX39B, POU5F1, ABCG8, MAPK8IP1, WHR1, AACS, MIPOL1, BCL2L15, MPIG6B, IFIH1, GLUD1, ZNF165, OASL, CDKAL1, CFB, HACD2, VNN1, TAL1, USP37, PCDH15, HAPLN4, SIRPG, H3C11, HOXC12, PPARG, PPP2R2C, VPS26A, ARL15, GIPR, TBC1D4, PAX4, MRPL33, NAV1, RNLS, ASB4, MOG, IGF2BP2, CCR5, CCDC12, MICB, ZPR1, ST6GAL1, DPYSL5, IL2RA, PEMT, SEC16B, SLC2A2, SMG6, VEPH1, SLC44A5, LMO7, SYNGAP1, TBL2, AKAP19, SPOCK1, HORMAD2, G6PC2, VARS1, NOTCH2, SLC16A11, HLA-DOB, PHTF1, BTN3A2, C2, ADRB3, HLA-DQB2, GCK, TSBP1, VPS33B, TCF7L2, PSMB8, MAGI3, LINGO2, TRIM10, CLIP1, GBE1, COL27A1, RARB, SCAND3, KCNQ1, MPHOSPH9, NDUFAF6, IRS2, NLRC3, PDGFC, HOXC4, FFAR4, HMGCR, CACNG1, ADRB2, FLOT1, RFX7, GABBR1, RBMS1, PGPEP1, WFS1, ABHD16A, IKZF4, TNNI3K, ZBTB12, GSDMB, HLA-DQA1, IRS1, ZZZ3, JAZF1, FHIT, UCP1, CTLA4, SNX10, APOE, BRD2, CD226, ADCY5, LIPC, SH2B1, GATAD2A, OR5V1, ATP6V0A2, STK33, CENPW, R3HDML, NISCH, TFAP2B, PYY, HLA-DOA, TRIM40, MTIF3, GNAT2, H4C13, CLEC16A, C6orf15, RSBN1, TNFAIP8, AQP2, HSPA1B, FGF14, CELSR2, GLIS3, ITPR1, MICA, SRR, AFG2A, ACSL1, NMU, HLA-C, DCST2, IL6, HLA-DPB1, VARS2, KCNJ11, CEL, MC3R, SDC3, RNF39, CADM2, GCKR, EFR3B, HMGA1, E2F3, CCDC68, SLC39A8, GTF2H4, BCL2, MLXIPL, HLA-DRA, PROX1, LY6G5B, NTRK2, BTNL2, QPCTL, GRK5, HLA-F, MSMO1, CD69, PBRM1, ARAP1, GPD2, RPTOR, RREB1, RAB5B, SUMO4, PRKN, KCNK3, PTPN1, SKIC2, RASA2, WDR46, NT5DC2, NPAS3, COBLL1, KNG1, SUGP1, HIP1, DGKB, VTI1A, IDE, RASGRP1, MUCL3, HNF1B, KAT8, ATP2A1, SCN10A, MAP2K5, CTSH, SLC6A14, SLC16A1, RSPO3, KLF11, ALDH2, LYRM4, SFXN2, SKAP2, GPANK1, CLIC5, NECTIN2, GRB14, DDR1, KIF11, FIGN, ZNRF3, PPP1R18, AP3S2, WARS2, NEUROD1, GHRL, TAP2, LRIG1, CCNQ, EHBP1, MACROD1, RNF220, NRG3, OAS1, CCDC171, HLA-DMA, HS6ST3, CLEC2D, DMXL2, PCSK1, FADS1, SLC17A3, HLA-DQA2, FOXO3, ANK1, AVPR2, PRKD2, ERBB3, ESR1, TENM2, KCNK16, GPSM3, ETV5, IL27, H3C12, MAPK10, BAG6, SGSM2, MRAP2, CMIP, LY6G6C, POLR2M, SH2B3, INS, NUDT3, OR51B5, FCHSD2, UCP3, ELAVL4, TAF11, VWA7, HNF4A, STARD10, IGF2, LHX2, MUC21, PRDM10, HNF1A, APOA5, TCF19, APOC1, FTO, SBF2, PCSK9, FCRL3, COL11A2, PXDNL, AGER, ABCA1, TAP1, HIPK1, UCP2, CEP128, AKT2, SLC16A13, GCGR, TRIM66, PACS1, TNXB, PEAK1, MAU2, RNF5, PPP1R3A, LIPH, FOXP3, RETN, LMX1B, GALNT2, EHMT2, BCL3, NCAM2, ZKSCAN8, NR0B2, PTPRO, HYDIN, AVP, ITPR3, ILRUN, IGF1, RMC1, ITIH4, BTN2A1, POC5, UBE2E2, ADCY9, POMC, ZFP36L1, SLC30A8, HSPA1L, ADCY3, MTCH2, KLF13, PSRC1, CAPN10, FAF1, INSR, RABEP1, SBK1, GRID1, GAB3, FUBP1, SLC44A4, ADAMTS9, GDF5, PRC1, BDNF, MADD, CCDC92, GPSM1, UBASH3A, KCNMA1, H3C2, DAB1, PTPN22, MAEA, PRSS16, NAA25, TRIM31, FAM13A, AKR1C2, BLK, AGRP, SGF29, TCF4, BTN3A3, MTNR1B, NELFE, C6orf47, KANK1

Column: pone.0205180.s013.xlsx-HUGO-All_DAGs_coding_genes-prev_symbol
Caption: (SNPs) identified in their genomic loci (diabetes-associated gene: DAG; p-value < 5 x 10−8; **S8 Table**)  Selected DAGs and validated seeds.(XLSX)  Click here for additional data file
Genes (150): ZFAND3, TNF, SLC44A4, H3C12, AVP, UCP2, PHTF1, GRK5, GLUD1, GPANK1, SKIC2, ZMIZ1, GPSM3, KANK1, IL6, ZC3H4, HMGA2, TENM2, CADM2, SEC16B, KLF11, NAA25, LINGO2, TCF4, HGF, HLA-DQA1, MAU2, MRAP2, LAMA1, DGKB, TAP1, LYRM4, RNF220, ITIH4, LMX1B, ZBTB12, ATP2A1, IGF2, ARAP1, MAPK8IP1, ARL15, PCSK9, AP4B1, CLIP1, PRKCH, HMGA1, CCDC171, H3C2, MUC21, ESR1, HLA-DQB2, GLIS3, VWA7, FCHSD2, ADRB2, TAP2, PTPN1, KAT8, PTPN22, SMG6, ADIPOQ, HLA-DRA, CELSR2, POC5, KLHL42, MAPK10, NEUROD1, IKZF4, HECTD4, LMO7, CACNG1, CLEC16A, IL27, FUBP1, VARS2, EFR3B, PCSK1, FAM13A, RSPO3, CCR5, RNLS, HLA-DPB1, PSMB8, TBX15, LPL, LY6G6C, SIRPB2, SGF29, HNF1B, H3C11, UCP1, SLC17A1, GCK, RFX7, ABHD16A, BRF1, PSORS1C1, NELFE, ACSL1, VPS26A, FOXA2, LY6G5B, LTA, ZFP57, TRIM26, BAG6, HLA-DQA2, SUGP1, NT5C2, TAF11, CENPW, ERBB3, MSMO1, FADS1, ZKSCAN8, LY6G6D, MAP2K5, ZPR1, KIF11, SCARB1, ELAVL4, TAL1, TRIM66, TRIM10, GRIA4, SCARB2, GSDMB, MRPL33, SKAP2, BCL2L15, MLXIPL, ABCF1, NDUFAF6, SGSM2, STARD10, HACD2, SBF2, PRRC2A, H4C13, ST6GAL1, POU5F1, NRXN3, PPP1R18, FOXP3, PPP1R3A, WDR46, OAS1, RBMS1, SLC2A2, KCNMA1

Column: pone.0205180.s013.xlsx-HUGO-All_DAGs_coding_genes-ensembl_gene_id
Caption: (SNPs) identified in their genomic loci (diabetes-associated gene: DAG; p-value < 5 x 10−8; **S8 Table**)  Selected DAGs and validated seeds.(XLSX)  Click here for additional data file
Genes (448): HOXC12, FFAR4, IRS2, ZNF165, TNXB, LEPR, NUDT3, PLTP, KNG1, ABHD16A, ZFAND3, RNF5, FOXO3, HLA-DOB, SH2B3, TLE1, SKAP2, COL11A2, NISCH, NOTCH4, FTO, PRKN, KCNQ1, IGF1R, SGSM2, BTN2A1, DAB1, TRIM66, HS6ST3, HNF4A, DCST2, SLC17A3, DMXL2, PPARG, SLC16A11, ZZZ3, GATAD2A, CEL, C1QTNF6, GPD2, MADD, AFG2A, VWA7, OASL, HSPA1B, RBMS1, LEP, LMX1B, MAPK8IP1, LINGO2, ABCG8, CRY2, ZBTB12, ZFP36L1, RASA2, FIGN, SCN10A, MSH5, GSDMB, PEPD, DGKB, PRSS16, FHIT, AGER, CCNQ, BTN3A3, SMG6, SLC39A8, HLA-C, OR5V1, UCP1, LTA, BDNF, H4C13, GABBR1, CLEC16A, CTSH, BAG6, SPOCK1, GALNT2, MC3R, PGM1, HACD2, CCDC171, TNFAIP8, SLC2A2, FOXA2, FADS1, AGRP, TAP1, EHBP1, POU5F1, TAL1, CD69, COBLL1, ERBB3, SCARB1, PPARGC1B, R3HDML, IRS1, RNF220, LYRM4, IL6, ASB4, TYK2, APOA5, LHX2, BCL3, LDLR, CAPN10, SKIC2, PSORS1C1, HNF1B, TENM2, PRKD2, IL27, CDKN2B, ELAVL4, PRKCH, E2F3, ST6GAL1, AVP, DPYSL5, ADCY3, LPL, SLC16A1, TRIM31, KIAA1671, STK33, LIPC, DOCK7, SLC6A14, FAM13A, CCDC68, KCNMA1, WDR46, TUBB, GDF5, RPTOR, MPIG6B, GLIS3, ZMIZ1, RABEP1, TFAP2B, ATP2A1, FOXP3, AKT2, HLA-B, HMGA2, GHRL, CLEC2D, GCKR, WHR1, SFXN2, HOXA11, RETN, VNN1, ILRUN, HLA-DQA1, KCNK3, HLA-DQA2, TBL2, ENPP1, RNLS, CELSR2, ADIPOQ, FLOT1, FCHSD2, VTI1A, HLA-DMA, CFB, CLIC5, UCP3, GBE1, HSD17B12, ATP6V0A2, CDKAL1, MAEA, PEAK1, LRIG1, TH, NPAS3, APOE, KCNK16, MAPK10, PBRM1, RASGRP1, RAB5B, NLRC3, ETV5, SLC30A8, VARS2, ACSL1, SPRED1, GAB3, PSRC1, KLHL42, GNAT2, PYY, GLUD1, BCL2L15, ZC3H4, C6orf15, ABCC8, SYN2, TCF4, TCF19, HAPLN4, SRR, APOB, EFR3B, NRXN3, PXDNL, BACH2, KAT8, PTPN22, HOXB3, H2BC7, TOMM40, MICB, GPSM1, CDH13, MLXIPL, PTPN1, TSBP1, PCSK9, FCRL3, ANK1, HLA-F, NMU, HECTD4, ADCY5, HHIP, PPP1R18, HGF, ZNRF3, CENPW, HLA-DQB2, ZPR1, PRDM10, PPP2R2C, RSBN1, CCDC92, CPEB4, AQP2, POLR1H, KLF11, AKR1C2, GIPR, ALDH2, GTF2H4, MIPOL1, ADRB2, FAF1, TCF7L2, SBK1, C6orf47, BTN3A2, SLC17A1, TAF11, H3C12, DNM3, SYNGAP1, CEP128, MPHOSPH9, NAA25, APOM, PEMT, HLA-DOA, GCK, GRB14, NTRK2, RFX7, C2, TNNI3K, NT5DC2, GCGR, EHMT2, SIM1, AGPAT1, COL27A1, POU6F2, BRD2, AGBL4, ITPR1, NECTIN2, CACNG1, ADRB3, CCR5, HIP1, HNF1A, HMG20A, SEC16B, PTPRD, MRPL33, FGF14, LY6G6D, NRG3, NR0B2, MAGI3, TAP2, MAP2K5, PDGFC, AKAP19, INS, KANK1, IGF2BP2, IGF2, OAS1, MUCL3, SGF29, NT5C2, MRAP2, VARS1, SGCG, HMGCR, SH2B1, ZKSCAN4, DDR1, HLA-DRA, ESR1, IKZF4, CD226, GRIA4, DDX39B, ARL15, UBE2E2, APOC1, FUBP1, PRRC2A, MOG, STARD10, NELFE, NOTCH2, KIF11, CLIP1, MTCH2, CTLA4, LY6G6C, TBC1D4, H3C11, LAMA1, NAV1, PROX1, PSMB8, IGF1, AP4B1, WFS1, VPS26A, PCSK1, G6PC2, PGPEP1, MTIF3, SLC16A13, PCDH15, SUGP1, ITPR3, PNLIPRP3, WARS2, SIRPG, SCAND3, ABCF1, TRIM10, RABEP2, HMGA1, ABCA1, POC5, TNF, HYDIN, SBF2, VPS33B, ZKSCAN8, AVPR2, UCP2, ITIH4, SMAD6, ADCY9, HSPA1L, RARB, ADAMTS9, GRK5, USP37, MTNR1B, SLC44A5, MSMO1, QPCTL, AP3S2, SCARB2, RSPO3, SNX10, PAX4, KCNJ11, GRID1, SDC3, SUMO4, SLC44A4, HORMAD2, EYA2, UBASH3A, PTPRO, TRIM26, TRIM40, CCDC12, BLK, NCAM2, NEUROD1, HLA-DPB1, HIPK1, CETP, GPSM3, CMIP, TBX15, BTNL2, PPP1R3A, PPT2, THADA, LY6G5B, BLTP1, GPANK1, RREB1, JAZF1, VEPH1, KLF13, MAU2, ZFP57, LIPH, POMC, IDE, AACS, LMO7, ARAP1, HOXC4, PACS1, IL2RA, PHTF1, PRC1, POLR2M, NDUFAF6, MICA, INSR, CADM2, RNF39, RMC1, MC4R, MACROD1, BCL2, MUC21, IFIH1
